Gene lists read by software from the paper's tables and supplementary files (Rummagene). Names were converted to human gene symbols, whatever the organism studied; row order is not kept.

Genes (601): ARHGEF16 SORCS1 ADARB2 PLAU SOAT2 HLA-DRB5 PDZK1 MUC5B LCN2 PYCR1 S1PR4 ODAD2 ATOH8 FREM1 TNFRSF9 LOXL1 KLK1 ABCA1 RGS7 FGD6 MEGF10 CYB5R2 PATL2 SPANXA1 FZD8 SRCIN1 GNGT2 LENG8 PAOX DCK LRRIQ1 KRT79 ABI3BP ADHFE1 DACH1 INSIG1 FRMD4A SLC1A3 CYFIP2 SAT1 IL12A VEGFC SLC6A9 RHBDL3 TOX2 COL8A1 CCDC102B PEG10 CD74 BMP6 WNT6 ALPP OCIAD2 BICDL2 SSUH2 PLCXD3 IFITM1 PVALB TNS4 EPHB6 GPC6 CFAP73 FDXR RPS6KA2 TCN1 S100B SLC1A4 CTNND2 PTPRB PIANP SLC37A2 UQCRB ATP1A1 SAMD13 TRPM8 TENM1 AKAP12 VSTM1 CLIC3 HSPG2 MPP4 IRS1 CCL3 SLC7A11 ARPP21 PPP4R4 COL20A1 GGTLC1 SP9 CDH6 CHGB PLEKHS1 RCBTB2 C1QTNF12 RASL12 SESN2 TRIM51 ALPK2 MAT1A IGFN1 NEK10 ASIC2 JAG1 SLCO4C1 TSPAN32 PDZD2 PADI3 RAB39B ST6GALNAC5 SYNGR1 IL33R MTUS2 TNS1 SLC7A5 PDE5A NCAM1 KRT6B VASN PTP4A1 COLEC12 PLEK2 GMFG RASSF2 HHIP TMTC1 SPRR2D MALT1 DAAM2 KANK1 INSYN1 RARRES2 OPN3 TAC1 TM4SF18 KLK6 ADRA1B BMP7 HLA-DRB1 OCA2 BTNL8 SLC8A1 ACVR1C WARS1 RGCC FBXL16 HSD17B3 CXCL14 IRX4 C16orf54 TCEAL7 INHBE RAB9B SLC5A10 ABCC10 LAD1 SOBP SLC24A3 DSC3 HID1 ANO4 SYNGR3 IL1A SQSTM1 CXCL3 FAT4 RYR2 SPRR2E SAA1 ACTA2 MGAT5B FAP MYLIP ARHGDIB CYP1B1 CTH CYP4X1 PTPRO CDC42BPG ARHGAP30 GAP43 PALM3 MAP2 LCN9 PARD3 KLRC1 ADAMTS10 EDA2R ANGPTL1 PABPC1L KISS1 RXRG GLIS2 CAV1 NPPB TRIM9 THRB SCG5 CCL3L3 STARD4 ANKRD30A SOWAHD HLA-DQB2 COQ8A SCLY PHLPP1 CIITA ARHGAP28 BCAR3 SLC1A7 GRXCR1 BEST1 CCL2 TP53I11 CCDC3 CHST13 HLA-DMB CAPSL NEURL1B IL18 TMEM200A SMAD6 CACNG6 GGTLC2 CHST15 VAPA PLD6 PDPN VEGFA ECM2 PDGFB AXIN2 FDCSP KLHDC1 GJB4 RBPMS BEX1 MLC1 TRIML2 MARCKS LRRC17 PAPPA SCARA5 MDFI GPER1 ROR1 HLA-DPA1 TCERG1L PLAAT4 ADGRF1 POLR2F NOL6 OSCAR NR5A2 GDF15 ANTXR2 KDR CGNL1 VGF ZNF765 BMX GJA5 MRGPRX4 LAPTM5 HLA-DQA2 GGT5 NR2F1 LIFR DOK7 NGEF ECSCR PTPRD PKDCC GOLGA7B GRIN2C SERPINI1 PLPP4 KLHDC7B OGDHL FAM9B UPP1 STMN2 PKIB SYT12 GALNT18 SMOC1 LURAP1L C10orf90 PLAC9 SCD SPRR2F AQP1 INMT PLAC8 ID4 PXDN VSTM2B PDGFRA THBS2 PDGFRB ACKR3 RLBP1 RAB7B GRIK2 ALDH1L2 HLA-DRA NTSR1 LRRC2 RAP1GAP FMNL3 TAGLN3 RGS9 STON1 RFTN1 GJC2 EGR2 PSMD5 STAC2 GLP2R HLA-DRB4 CD86 ESYT3 ETNPPL RCAN2 ASNS CXCL2 PITPNM3 HLA-DOB HAS2 PHACTR1 DOCK2 SCRG1 BEND5 C1QTNF6 LSP1 THBD SCEL UNC13D HLA-DRB3 KCNJ2 PYGB TMEM130 TMEM86A SEMA3A HLA-DQB1 RTL9 GGT1 GASK1B FGFBP1 CCNA1 SBK1 FAM20A ATP8B3 YPEL1 COL1A1 SHISA3 NEURL3 AMIGO1 CALHM3 CDKN2C FOLH1 PDE4DIP VIT PKP2 F2RL1 EGR3 ZNF692 NPY INAVA MTARC2 KRT86 UBE2QL1 VAV3 SEC16A BCAM TXNIP CREB5 ADM2 PPP6R1 ARHGAP29 MAMDC4 KLRC3 PI16 ZBTB21 TENT5C ZFYVE28 ABI3 H1-1 FAIM2 ANKFN1 IL18R1 FXYD7 NMT2 ELOVL6 MOGAT1 IL24 KIFC2 TRIB3 GRB10 TMT1A NXNL2 PNMT MFSD12 MAL TNNT2 FAM131B SLC26A4 TMEM237 SLC52A1 IGFBP5 TNNC1 SMOC2 FETUB ANKRD2 FBLN5 APOBEC3G SPOCK3 HS6ST3 ACVRL1 JAM2 PLXDC2 ABTB3 HNMT PRRX1 OSGIN1 S100P NRXN3 SOX11 TMEFF2 SLC3A2 ENTPD8 LGR6 BTG2 ACAN SLC19A3 C1QTNF3 ITGB4 FAM167B NOG MYCN KCNG1 PCK2 HMOX1 KCNMA1 AHNAK2 SACK1B PECAM1 ANGPTL4 JPH2 SLC22A15 BST2 TRPC4 SLAMF7 A2M JUP TIGD3 DUSP2 SLC38A4 PRDM1 CNTN1 NMNAT2 HLA-DQA1 NUPR1 C15orf62 CDH11 KCNJ16 HLA-DOA TMEM139 DEPP1 LY6G5B DCT HCN1 LRRC7 MGP NOX3 MEOX2 CDKN1A SUSD2 ACER2 PPP2R2B MYBPH CTLA4 ABCG1 SLC4A8 KLRC4 FOLR1 TMSB15A BTBD16 IL1B DNHD1 NECTIN4 DACT1 DNAH5 CAV3 FAM20C CHAC1 ATP10B TRIM22 F2R LIMS2 RDH12 MMP3 SCNN1A MYLK2 ATF3 PDE8B RASAL3 MMP11 MACROD2 SORT1 CNTLN BGN SLC13A5 CTSW TTR PALM ALMS1 CSF2RA LCP1 TFPI CAMK2N1 RIPPLY2 KRT6C PPP1R1B BCL2A1 CAV2 SOWAHA PRODH REPS2 GTPBP2 DDIT4 AMBP EPHA7 SNED1 MAP1LC3C S100A3 LIF PLTP GATA3 TRIL NRP2 ZP1 SERPINF1 IL17RD LEFTY1 PHLDB2 AP1M2 LPAR1 TSSK6 H2AZ2 SEMA6B RUNX2 CBS CMKLR1 SORBS2 SPRR2A MT1F STOX1 NRIP3 SPRY1 KYNU PMEPA1 C1QTNF1 ZBTB46 STRA6 DDIT3 RPA4 CALB1 RGS4 NLRP1 MTHFR FYB1 ANKH PLEKHA5 NPTX2 FLG MYLK4 PRDM8 BMF BMP4 RASAL1 GRAMD1C ACSL5 DMBT1 FAM110D FTHL17 SERTAD4 TMEM244 SPATS1 MGAT3 CACNG7 SAP30L RIPOR2 PCSK1 SNX22 VAT1L SOX9 IL16 FBLN1 CBLN2 SREBF1 SCARA3
Column: oncotarget-04-2271-s001.xls-SuppTable1_list_modulated_genes-Unnamed_1
Caption: modulated by EFV, 456 of which were down- and 398 upregulated (full list in **supplementary Table S1**)

Genes (227): TXNDC8 TRIM32 CCDC88B ANKFN1 CYP1B1 SCG5 SETX RABGAP1L SDCCAG8 CDKN2C EGLN2 SREBF1 SPRR2A MYLK2 EXOC1 FYCO1 CHST13 ATP6V1D EIF4G3 HSPB7 S100P PDGFB HLA-DRB5 SAXO1 KIF27 NUPR1 FAM151B HLA-DOA CDH11 SIRT4 HLA-DQB2 UPF3A DDI2 PLAC8 PRSS22 SPRR2D RCBTB2 OR3A3 GPATCH2 IL24 OPA3 BEAN1 STH TSLIG3C TIPE1 PDZD2 GASK1B BIRC7 ASNS EIF4E1B PCSK1 SPRR2F DMC1 CNGA3 RNPEPL1 CCL2 RNF2 C1QTNF9B PMEPA1 TM6SF1 RBM26 MAP2 PDE6A DENR GJA5 NGEF LEFTY1 IL1A PDZD9 SIX3 AMN CCDC191 DDIT3 CYB5R2 CXCL14 PRRX1 CALML5 GPRC5C PDAP1 MBL2 RLBP1 OR5P3 SLC4A4 EIF1 SMAD6 RPS21 PDE5A KRTAP12-1 FAM167B KLK6 SCARA3 RBM34 ZNF512 EIF3A TTC24 TMT1A UBE2L6 SLC6A9 ADGRF1 A2ML1 HLA-DQA1 ATP6V1G3 TEX13B REV3L HLA-DQA2 ATOH8 PGGHG DYNC1I1 TRIML2 FAM20C HLA-DMB ADM2 VAMP2 RAB3IP LIG1 HID1 STK36 SNED1 HSPB3 CNOT9 STARD6 COLEC12 CBS VGF KLRC3 ZNF213 BTG2 KRTAP19-2 LAD1 TSLP CIMIP2A CHAC1 ZNF189 CRYBA2 MROH9 F2RL1 EXOSC10 IL17RD INMT RPS10 ANGPTL4 JUP AQP11 PYDC2 BICRAL NPTX2 PGLYRP2 FAIM2 TPSG1 TAC1 BST2 KRTCAP2 TTC39B FAM20B ANKRD54 CCL4 CTH MGP KIF3A SLC1A3 FSIP2 ALOX15 ATOH7 TM4SF18 TNR COL1A1 KCNG1 C8G PLPP4 RPGRIP1 OR11H6 KRT6B CAMP GPC6 TOX2 NEUROD4 CHRNA2 RASSF3 GRAMD1C ANXA3 NKAP GOLGA8F TARM1 FDXR ZNF467 HAS3 ACTL9 S100A3 TRIB3 PCK2 GRB10 MTF1 TGDS CMKLR1 RIMS3 MFAP1 IL18 GDF15 BTG4 PLAGL1 DIRAS1 SPNS2 ADGRD2 ARHGAP9 CCL11 GPR148 ANKH SPATA4 OR2D2 CHRDL1 SPRR2E COX8A KCNJ2 TUBA3D SOD3 VPS37A SLC46A2 MIB2 CIITA UQCR10 ZNF543 DDIT4 IL1B ATP2A1 SLC24A3 SCYL3 PLXDC2
Column: oncotarget-04-2271-s001.xls-Table_S4-Unnamed_1
Caption: modulated by EFV, 456 of which were down- and 398 upregulated (full list in **supplementary Table S1**)

Paper: PMC3926826
